Source: Rummagene, which extracts columns of genes from supplementary tables. Genes are given as human symbols even where the study used another organism, and not in the table's order.

Genes (12): TLR3, CXCL9, TLR6, SOCS1, TLR2, CD14, ADAR, SOCS3, IRF7, CCL7, SELE, TLR9
Column: v1.xml-Table_1-Gene

Paper: PMC11112971
